Source: Rummagene, which extracts columns of genes from supplementary tables. Genes are given as human symbols even where the study used another organism, and not in the table's order.

Genes (13): RPS18, RPS21, RPS13, FAU, RPS5, RPS27, RPS15, RPS17, RPS29, RPS28, RPS19, HTR1E, RPS16
Column: mmc1.docx-0-Index_1
Caption: Multimedia component 1

Paper: PMC10258243
